Gene lists read by software from the paper's tables and supplementary files (Rummagene). Names were converted to human gene symbols, whatever the organism studied; row order is not kept.

Genes (6): CCL2, CD274, CLEC1B, IL6, SPP1, TNF
Column: fonc-13-1267870.nxml--Type_of_marker
Caption: and their AUC values vary from 0.65 to 0.75. These have been summarized in **Table 3**  A summary of immune-related predictive signatures in HCC: their predictive power, data origin and the defined genesSERPINE1FYN, IGF1, MASP1, NR3C2, TGFBR3SPINK5KLF2Cells, no genes specified

Paper: PMC10746354
